Paper: PMC7910556
Gene lists read by software from the paper's tables and supplementary files (Rummagene). Names were converted to human gene symbols, whatever the organism studied; row order is not kept.

Column: 41389_2021_Article_309.nxml--Target_gene
Caption: the Klempnauer group using DNA footprinting assays, is known as the canonical MYB-binding site (MBS)**1**  Selected MYB target genesATRBCL2BIRC5CCNA2CCNB1CCND1CCNE1CD34CDK1CDK2CDK6CLUCXCR4IGF1RKITMIM1MYCNCAPHPLK1TAL1VEGF
Genes (20): TAL1, CDK6, CD34, CXCR4, CDK1, CCNB1, NCAPH, CLU, BIRC5, BCL2, KIT, CCND1, CCNE1, IGF1R, PLK1, ATR, CDK2, VEGFA, CCNA2, MYC
